Source: Rummagene, which extracts columns of genes from supplementary tables. Genes are given as human symbols even where the study used another organism, and not in the table's order.

Genes (100): CSMD1, BLK, HLA-DQA2, PSORS1C1, PTPRD, GRIN2B, MKX, CDC42, DDR1, HLA-DQA1, ARHGAP10, MTHFD2L, BCO2, SIRPG, GPR158, DAB1, RFT1, ATP8A1, PCDH15, ATP10A, SPOCK3, HLA-C, DYNC1I1, OR2H1, BTNL2, STIMATE, DNAH9, TOMM20, ZHX2, CNTN5, GFRA3, DAGLA, TSBP1, AUTS2, HLA-DPB1, TMEM14A, P2RY1, CD46, SLC4A5, SLC15A1, CDK8, LPP, TLL1, MICAL3, ELAC1, PTCHD1, TENM1, KCND3, SPIRE1, LTBP1, ADORA2B, CDH2, BMP4, HLA-DPA1, ASTN2, THEMIS, PRKCQ, HLA-DQB1, DCHS2, GREM2, COL1A2, RAB6B, PRR16, MNAT1, PDE4D, UBE2D2, OXA1L, NGFR, FRMD1, DIP2C, CYP2C9, SLC6A20, XKR4, RUNX1, COL28A1, PHEX, CNTRL, COL4A4, SPSB1, C6orf15, MAMLD1, DNAH3, TIMELESS, GAK, SGK1, ZNF827, MEX3C, DAPK1, IFI44L, TENM2, HLA-DRA, RAB14, CYP2C8, CAMKMT, MECOM, BCAS3, DNAAF10, TAP2, WT1, KCND2
Column: Data_Sheet_1.docx-0-Gene
Caption: at the GWAS catalog, while the detailed list of reported SNPs is presented in **Supplementary Table 1**  Click here for additional data file

Genes (10): CD46, GRIN2B, MKX, ZNF827, PRKCQ, WT1, SLC15A1, HLA-DRA, ARHGAP10, IFI44L
Column: Data_Sheet_1.docx-1-Gene_symbol
Caption: at the GWAS catalog, while the detailed list of reported SNPs is presented in **Supplementary Table 1**  Click here for additional data file

Paper: PMC8962369
